Gene lists read by software from the paper's tables and supplementary files (Rummagene). Names were converted to human gene symbols, whatever the organism studied; row order is not kept.

Genes (58): ABCA1 ABCB1 ABCC3 ADCY3 AGAP3 ATP10A B4GALT2 CDH13 CDH15 CES1 CYP1A2 CYP2B6 CYP2C19 CYP2C8 CYP2C9 CYP3A4 CYP3A5 CYP4F2 ECHS1 EFR3A F13A1 F2 F2R FMO3 GNAS GPR87 GRM7 HEMK2 IRS1 ITGA2 ITGB3 KDR LINGO2 MED12L MYOM2 NECAB1 NOS3 NR3C2 P2RX1 P2RY1 P2RY12 PDE10A PEAR1 PLA2G2A PON1 POR PTGS1 SLC14A2 SLC22A1 SLC22A2 TBXA2R TBXAS1 TSPEAR TTC28 UGT2B4 UGT2B7 WDR24 ZDHHC3
Column: pone.0306445.s003.xlsx-Suplementary_table_1-Unnamed_2

Genes (14): ABCB1 ABCC3 CYP1A2 CYP2B6 CYP2C19 CYP2C8 CYP3A4 ITGB3 PTGS1 SLC22A1 SLC22A2 TBXAS1 UGT2B4 UGT2B7
Column: pone.0306445.s008.xlsx-Supplementary_Table_6-Supplementary_Table_6_Rare_variants_obtained_through_NGS

Genes (41): ABCA1 ABCB1 ABCC3 AGAP3 ATP10A B4GALT2 CDH13 CDH15 CES1 CYP1A2 CYP2B6 CYP2C19 CYP2C8 CYP2C9 CYP3A4 CYP3A5 CYP4F2 EFR3A F13A1 F2R FMO3 GPR87 GRM7 HEMK2 IRS1 ITGA2 ITGB3 KDR LINGO2 MED12L MYOM2 NOS3 NR3C2 P2RY1 PDE10A PON1 POR PTGS1 SLC14A2 TTC28 WDR24
Column: pone.0306445.s009.xlsx-Population_genetic_analysis-Supplementary_Table_7_Population_genetic_analysis

Paper: PMC11239111
